Gene lists read by software from the paper's tables and supplementary files (Rummagene). Names were converted to human gene symbols, whatever the organism studied; row order is not kept.

Genes (8): AGPAT3, ACSL1, ABHD12, ACADVL, AKT1, ABHD6, PFKP, ACSF3
Column: 13148_2016_265_MOESM1_ESM.docx-3-Gene

Genes (49): CXXC5, MCUB, SLC2A6, CD68, OAF, PRKCH, QPRT, ZC3H12C, MITF, MYCL, FZD1, FRMD4B, PPARGC1B, DOK2, LRP1, FGD2, SH3TC1, RUSC2, GIMAP7, DYRK2, SOCS6, CD33, PRKAG2, PIK3IP1, ANXA2, KREMEN1, NRROS, FAM78A, SLC12A7, IL15, VAV2, PHOSPHO1, IRF8, TBC1D9, ICA1L, CYB5R5, ADGRG3, GP1BB, MDFIC, EPHB4, PCSK5, INHBB, PLXNB2, BLTP3A, RTN1, KCNA3, TBC1D12, VCAN, ZNF507
Column: 13148_2016_265_MOESM1_ESM.docx-4-Gene

Paper: PMC5028999
